Source: Rummagene, which extracts columns of genes from supplementary tables. Genes are given as human symbols even where the study used another organism, and not in the table's order.

Genes (12): BRAF CARD11 EGFR ERBB4 EZH2 FGFR3 HGF HRAS KIT KRAS MTOR PIK3CA
Column: v1.xml-Table_2-Gene

Paper: PMC4359951
